Paper: PMC10727545
Gene lists read by software from the paper's tables and supplementary files (Rummagene). Names were converted to human gene symbols, whatever the organism studied; row order is not kept.

Column: medi-102-e35312.nxml--Gene_symbol; medi-102-e35312-s003.xlsx-core_target-name
Caption: Through the analysis of Venn online tools, we finally obtained 15**2**  Basic information of some key targets of THSWD against AVNFHAKT1TP53IL6TNFVEGFACTNNB1MYCPTGS2HIF1ACASP3EGFRESR1EGFMMP9CCND1CXCL8PPARGMAPK8ERBB2NFKBIABCL2L1CCL2MAPK1IL10CATCASP8CYCSMMP2RELAMAPK14IL2HMOX1MDM2STAT1NOS3ICAM1CAV1IL4
Genes (38): CAV1, CXCL8, MMP9, CCND1, MYC, ESR1, TP53, MAPK14, IL6, MDM2, CAT, HIF1A, MAPK1, CTNNB1, BCL2L1, ICAM1, EGFR, VEGFA, STAT1, NFKBIA, CASP3, EGF, CASP8, PTGS2, CCL2, CYCS, NOS3, TNF, HMOX1, ERBB2, PPARG, AKT1, RELA, MMP2, IL4, IL10, MAPK8, IL2

Column: medi-102-e35312-s003.xlsx-Common-Conmmon; medi-102-e35312-s003.xlsx-degree-Gene_name
Genes (148): ADRA1B, GRIA2, IL6, ERBB3, KCNH2, AHSA1, GABRA1, TP53, MMP3, RB1, IL4, STAT1, CHRM4, PTGS1, F7, ELK1, DUOX2, RELA, MMP2, SCN5A, SLPI, PPARG, ICAM1, KDR, HK2, ESR2, PRKCB, PPARA, EGLN1, ESR1, ADRA2A, RASA1, PPARD, CASP9, IRF1, CCL2, CYP3A4, GSK3B, AKR1C3, CASP8, GSTM2, PGR, NFKBIA, MMP9, CYCS, IL2, CHRM3, EIF6, CLDN4, IL10, FOSL2, CHRM2, NOS3, AHR, CXCL8, CYP1A1, APOD, HIF1A, HAS2, SLC6A2, PTGS2, CHEK1, AKT1, SLC6A4, CAV1, RXRA, POR, OPRM1, VEGFA, EGF, SLC6A3, BIRC5, ADH1C, NCOA2, TYR, MDM2, MCL1, CYP1B1, CXCL2, SELE, CCND1, NR1I3, BAX, PRKCA, PLAU, CCNB1, MYC, ACHE, CASP7, MPO, FOSL1, CAT, LBP, MMP1, MAPK1, MET, PTGER3, MAP2, XDH, ODC1, TNF, NR3C1, PCNA, AR, RAF1, MAPK8, PTGES, IFNG, CCNA2, CDKN1A, NOS2, NUF2, GJA1, BCL2L1, HSPB1, ADCY2, NFATC1, SLC2A4, F3, ADRB2, GSTM1, ERBB2, VCAM1, GSTP1, HSF1, NR3C2, CD14, CASP3, CHEK2, INSR, IGF2, TOP1, EGFR, HMOX1, TOP2A, NCOA1, CD40LG, NR1I2, PCOLCE, CTNNB1, BCL2, MAPK14, IKBKB, CYP1A2, MMP10, CRP, NKX3-1, PON1

Column: medi-102-e35312-s001.xlsx-Target_Gene_ID-Unnamed_6; medi-102-e35312-s001.xlsx-Target_finally-Unnamed_4
Genes (157): ADRA1A, MAP2, GSTM1, NCOA2, PSMD3, RXRA, SLPI, AHSA1, BAX, AR, ADH1C, SLC6A4, IL6, ICAM1, CAT, VCAM1, HK2, MYC, IKBKB, CXCL8, IFNG, PPARA, ACHE, PON1, CCND1, OPRM1, LBP, RB1, CYP1B1, RELA, NFATC1, CYP1A2, NR1I3, PTGES, TYR, NOS3, CASP7, NR1I2, ADRB2, PLAU, POR, SLC6A3, AKR1C3, XDH, ADRA1B, MMP9, CYP1A1, NOS2, PGR, MCL1, ERBB3, INSR, ESR1, CCNB1, DUOX2, IRF1, GSTM2, F7, MDM2, GSK3B, MAPK1, MMP10, MAPK8, CHRM2, CAV1, IGF2, ODC1, PCOLCE, ERBB2, CXCL2, HAS2, NR3C1, MPO, SLC2A4, CHRM1, NOX5, EGFR, APOD, EIF6, FOSL2, SELE, TDRD7, MET, GABRA1, HSF1, CDKN1A, CYP3A4, RASA1, BIRC5, CHRM4, FOSL1, GRIA2, EGLN1, DCAF5, EGF, HIF1A, PRKCA, DIO1, CYCS, AHR, PPARD, PRKCB, TOP1, ADCY2, SLC6A2, MMP3, NCOA1, TNF, ESR2, CASP3, IL10, CHEK2, KDR, GSTP1, PCNA, CLDN4, CHRNA2, CHRM3, NPEPPS, PTGER3, BCL2L1, AKT1, ELK1, VEGFA, RAF1, TOP2A, GJA1, CASP8, NKX3-1, HMOX1, CCL2, MMP2, MMP1, CHEK1, NUF2, NR3C2, PTGS2, CTNNB1, CRP, PTGS1, BCL2, MAPK14, PPARG, ADRA2A, SCN5A, F3, CASP9, CD14, KCNH2, HSPB1, IL2, NFKBIA, TP53, CD40LG, CCNA2, IL4, STAT1

Column: medi-102-e35312-s002.xlsx-1GeneCards-SearchResults-Gene_Symbol
Genes (2448): ADRA1B, FGF7, CYP24A1, MIF, RUNX1, HTR1A, IMMP2L, LTA, LRRC7, APOC3, NR5A1, MEGF11, IL6R, POP4, H2BC21, EDNRA, ALMS1, DNAJC5, THPO, RB1, PCNA, LIPC, UNC45A, ATG13, SPOCK3, SPATA7, ANK2, CYP11A1, KAT6B, KCNC3, ANGPT2, INVS, CTNND2, ZFPM2, FANCA, SWT1, CYP1B1, C1QTNF5, MYF6, PRPF8, ANKRD17, RPS15A, DES, KCNJ11, LUM, HSD17B4, DDR2, CYP26A1, NSD2, BICD2, PRKN, FGFRL1, NLRP3, NUP98, ANK3, DPH2, CTSB, TTN, VIP, DIS3L, ZNF469, SCG2, FGF3, TPR, ARRB2, NFATC1, BGN, RNASEH2A, COPB2, SFRP2, ATP7A, CGAS, MC4R, EDNRB, BAX, WNT10A, SPAST, MKRN2, APOA4, COL6A2, RBM39, ID4, BMP6, PRKAG2, DLK1, FIBP, XIAP, GP1BA, PRDM5, ITGA1, SRGAP2, LAMB2, FGF4, COG2, ESR1, UBP1, F2RL1, COQ5, MATR3, RPS17, MPO, PXT1, DMP1, DGKB, ABCC8, TBC1D20, SLC10A7, SLC39A14, H2AZ2, PDE4A, NR1H2, EZH2, TMTC2, RPL29, CDK5RAP2, RPS6KB1, HGD, ARNT, PSMA7, ALDH1A1, TWNK, IGF1, ARHGEF18, FGF8, SLC4A4, CPT1A, CCL20, NR3C2, ALG12, MCTP2, LGR4, DLX2, SLC6A4, EHMT1, NTN1, SLPI, LAMP1, CD44, FANCG, HDAC1, MPZ, ANOS1, FGF9, ZNHIT1, HGSNAT, MAGI2, ENTPD1, ACVRL1, KIF22, ATF4, POMGNT2, THBD, CXCL12, H4C4, CACNA2D1, TRAPPC9, HOXA5, DTNB, WIF1, ATP6V0A2, LCORL, PF4, GJB1, IL1R1, TBK1, IL15, PTPRD, DNPEP, CHST6, PTK2B, UBAP2L, CRACD, RPS20, ADM2, FEZ2, H4C5, MGAM, IDUA, MME, LPA, SETDB1, MBTPS1, GMNN, IGFBP4, COL5A1, ATP2A2, CYP1A2, HLA-B, PRPF6, VEGFA, SACS, SEMA3C, TICRR, CDK5RAP3, OLR1, HMGB1, KAZALD1, MAP2K2, G6PC3, SLC8A1, TMEM165, PHACTR1, CEP135, MYOT, MYOD1, APOH, NFE2L2, SGSH, LCOR, KL, PPARGC1A, SERPINA5, RPS6KA5, CHST15, NLRP5, RORA, P4HA2, BMI1, KCNJ2, ADAMTS3, NR2F2, EHBP1L1, FOXA1, PYCR1, TNC, RBBP4, SPON1, PDCD1, PDPN, P2RY12, SOST, CAST, HOXA9, NRCAM, LPL, RIMS1, TRAPPC12, CLCF1, CLNK, KCNJ1, TUBA8, HSPA1B, SLC29A3, TGFBR2, RIGI, EMILIN1, TIMP4, CTNNBIP1, SLC67A1, HOXB4, HTR2C, RAB18, ANXA2, IFNB1, SGCB, FLNA, H2AZ1, EXOSC4, TPD52, PHF21A, SLC16A7, ABCC2, COL3A1, SOX9, GAPDH, COL4A1, MCM6, BRCA2, WDPCP, ARTN, MAN2B1, HSD17B13, TCIRG1, ALX3, GAA, CSF1R, NT5E, NPPC, NFKBIB, CYBB, FLT3, TCF4, EXOSC1, SOX10, TFAP2A, ALDH2, IGF2, ID2, CCN6, NCOA6, HMGA1, HES1, U2AF1, NPR3, HSPA4, DNASE2, TRIP11, LTBP3, MYO16, LZTS1, APOE, ZEB2, PTH, TNNT1, IFNAR2, WNT3A, ALX4, GGCX, BRD4, EP300, NHS, MITF, IKZF1, CORIN, SELPLG, SAR1A, ALOX15, COX5A, MSH6, SLC34A1, SLC30A2, HSP90AB1, CYP3A4, NAGLU, CCL5, EXTL3, ADORA3, AGRN, GFI1, PCSK5, SERPINC1, SPP2, PER1, RPL13, CNTNAP2, EPAS1, P3H2, MMP2, HTR2A, HSD17B1, PACSIN3, TGM2, KIAA1549, SMAD5, LYVE1, GLRX5, TLN2, SLC12A3, IRAK3, S100A1, HSP90AA1, CCNB1, DHFR, EDN1, AZU1, LPXN, INS, LUC7L2, NPPB, GRIN1, CCNB2, PTGDR2, CC2D2A, TUG1, HDAC2, WNT1, WNT5A, TOB1, AR, AREG, SMO, EPOR, PAK4, H3-7, BRMS1, MATN3, WNT5B, BMP15, MCF2, TMC8, USP2, ACE2, CGA, PECAM1, GNPTAB, GCFC2, ACTA2, RPL11, ATP13A2, HSP90B1, RAB3A, APP, ANGPTL4, MBP, AARD, C2CD3, RASGRP1, UROD, ITGAM, SHBG, IHH, WNT9A, GORASP2, GNA12, E2F1, GNRHR, CA2, CILK1, UMOD, CCR7, ROBO2, PPP1R14A, P2RX4, IRF9, RPF2, HYOU1, APEX1, PORCN, ATRX, RELB, HBEGF, PTHLH, MSTN, LIPA, PRLR, DGCR2, SKIC2, TTR, CAMP, ADAMTSL1, PDP1, PDZK1, GPT, HBG2, DSTYK, CXCL8, HTR3A, OSM, DBH, HSD17B3, SMAD2, CBX3, GPNMB, MEOX1, RPS4X, NEK9, PRPSAP1, IFNAR1, EMG1, NPHS1, APC, P2RX3, LTBP1, TNFRSF1A, CRAT, SELL, PIGY, CNTN5, MMP20, FZD5, XPO1, CD55, CFTR, TMEM237, TGFBR1, AGT, POSTN, ZCCHC7, NOS3, TIMP2, TRH, ATRAID, ERBB4, ERAP1, FURIN, CNN1, EVA1A, EID3, KPNA1, IFT43, FGF14, H4C8, RPS19, ZCCHC8, IGHMBP2, DMRT1, ERCC6, CDH23, CDH1, NR1I3, MCM2, TRIM14, PRICKLE4, UGT8, SAMD12, HK2, HSD3B2, SLC2A4, GUSB, TSPAN2, ZEB1, DPP4, IL10, C4A, ZNF326, TNFAIP3, PTCH1, PAM, SIRT1, DVL3, SLC1A2, KRAS, COQ9, ASAH2, VCP, CAMK4, IGFBP2, HIC1, DRD2, ARHGEF16, DNMT3B, SLC37A2, IGSF3, INHBA, GZMM, GHSR, TBX20, CHD8, NFKB1, H4C15, HIF1A, LAMA5, ORC1, IFT54, TNFSF13B, MET, KCNJ16, CCDC33, PLN, LNPK, CRYAA, IRAK1, SOCS3, ICAM1, EPO, IGF2R, SIRT6, GANAB, RAB6A, VASH1, CAV1, RSPO2, SCARF1, MRTO4, TYMS, PLOD2, CRIPTO, H1-4, AEBP1, RFX6, PAFAH1B1, CARD14, HEMGN, NHP2, CD2AP, E2F7, RASIP1, BCL2L1, LBR, ADNP, CEBPB, TLDC2, MADD, SRY, HMOX1, XK, PCK2, CCNH, CLCN3, CKAP5, DRD4, RPS10, SLC2A1, MAN2B2, ZMPSTE24, BPI, CDT1, NR4A3, ACTN4, APOL1, CSPP1, ABCC6, CCR1, CERS6, IGFBP3, PPP4R4, PRKAR1A, CCL3, EIF6, GSTP1, DAPK1, POMC, H4C13, ORC3, SOX5, IDS, ANXA5, PDYN, TNFRSF11A, NRTN, RBL2, CYP17A1, CBS, CSF3R, SAR1B, PTGDR, FAP, GHRH, TFEB, F9, CCN3, MAP2K1, PRKACG, IKBKB, CCDC47, LINGO2, TET2, ZHX3, SLC26A2, NAP1L4, ACTG1, ANXA1, ABCG5, RSL24D1, OPRM1, SERPINA3, GREM1, AASS, CRBN, WNT6, HOXA2, TGFBR3, CHST14, CHPF, FGF19, ST18, ASPN, CLCN4, GDF2, HACE1, ENG, STAMBP, CELF1, CHIT1, ARG1, TRAPPC10, PRKCA, BMP4, ARCN1, SF1, HOXC8, PTPA, MBL2, SLC30A4, TPP1, CBLN2, DACT1, LAMP2, FAM20C, BATF2, GRM7, NPR2, CCL2, CCR5, FLT4, TMEM216, FMOD, MMP3, CYLD, ASH1L, TNFRSF10D, PIGT, OSBPL9, LOX, SETBP1, HLA-DRB1, PRPF31, MAP3K11, DPF2, FDPS, ELANE, SMAD4, TFG, RIOX1, COL6A3, EEF2, KIAA0753, GNS, ATP6V1E1, NTRK2, SAG, CSMD1, NMNAT1, ABCC1, SOX6, PARK7, PDE10A, IL7, NANS, HFE, VWF, DPM3, SEPTIN9, RARG, PRKDC, KDR, PON1, KLF10, THSD4, KHDRBS3, SALL4, FNDC5, CEP63, PAX3, PACRG, SOD3, NAALAD2, NIPBL, RABGAP1, CHD4, ITGA2B, CLN3, TSEN34, PSPH, PPP1R27, KAZN, POLR1C, SNAP29, LIFR, SPP1, NOTCH1, FN1, TBX4, CDH13, TSHR, PQBP1, IL12RB2, MKKS, CP, CAT, EGR2, SLC12A1, POU2F1, RAB27A, ITGB3, RPL6, CD4, OLIG2, ALK, TRAF1, CASP1, GFRA1, TCOF1, P4HB, TUT4, DDRGK1, ANG, NKX3-2, DYNC2I2, CSGALNACT1, RNASEH2C, PLG, LRP1, GDNF, NFKBIZ, AKT2, GPHRB, PEX14, RPL5, KLF6, CEP152, MEAK7, SYNE3, WNT11, NPHS2, UBA5, ARID2, DNAJB6, ERCC3, JAK2, SLC17A5, ZYX, CCBE1, MYO5A, PRICKLE1, BCR, COLEC10, PIK3CG, IL12A, PAX1, NBAS, MATN1, ABCC3, SCARB1, CDK5, SLC30A1, MAX, HTR2B, TFRC, FGF1, RNF4, SLC39A7, HSPG2, CYP2R1, RINT1, LAMC3, PSAP, GFM1, ISG15, ADAMTS13, FSTL1, CCND1, HDAC9, WDR19, IL2, INSR, ADAM9, MAPK8, PRKAA1, CBX5, SERPINA7, MSX2, GCG, PIGK, RPL35A, NEU1, DUSP19, VIM, CCDC78, EXOSC3, TELO2, ATP5MK, S1PR1, HBZ, BLOC1S1, RXFP2, DDHD1, CRKL, SMAD1, CANX, POMT1, HYCC1, COL11A1, TLE5, CD248, KMT2D, F8, GPC3, ATP5F1A, NOTCH3, HPD, SOX4, RGS8, SLC4A2, IAPP, EPHB4, NEFH, SRP72, CD40LG, IL23R, MYO1F, CDH2, SHH, POLG, TMEM182, IFNG, SHROOM3, SLC39A13, RIMBP3, GSTA2, PI4KA, PKD2, IFI27, RPS24, RIN2, USP9X, CLCN7, TNFRSF11B, SPRY2, JAK3, HOXB1, MYBL2, ASCC1, ACE, ADAMTS4, TRAIP, RNASE2, SERPINF1, LEF1, NR4A1, BMP2, BMP1, FAS, AP3B1, CLCN1, CDK9, FKBP5, IL5, PTGS2, SERPINB5, SPTBN1, AMBRA1, WNT7B, PPP3R1, AMH, GLI3, IL17F, USF3, UFC1, ZMYND11, PRL, CDC45, RXRB, CD38, CHUK, SMOC2, APOC1, CDKN2B, EXOC4, CAV3, NID1, MMP14, ORC6, CLCNKB, SLC20A1, PSEN2, RXRA, PPP1R15A, CES1, ABCB6, IL17A, UGT1A1, KPNB1, EIF5, SPARC, FGFR4, FGF2, UTP23, ZNF335, DNAI2, APIP, CTNNA2, GPKOW, HAPLN1, RND3, AIFM1, ADIPOR2, POLI, DHH, NMD3, CHKB, SGCG, ALG8, SLC25A1, IL34, SMC1A, SCYL2, ALOX5, TONSL, RBP4, BSND, DYNLT2B, MYC, CYP2C19, PAX8, PLCE1, H4C14, RHOA, F3, FHIT, GPC5, S100A11, ERCC6L2, KDM3B, NES, SERPINE1, L3MBTL3, RAP1GDS1, CLEC4A, SASH1, DVL1, CD40, SLC39A4, FZD2, CASK, RASAL3, STMN2, PTPN1, IL17B, PITX2, PAG1, SRCAP, KIF7, DNASE1L3, ROR2, RPS26, ALOX12, EWSR1, SCIN, RPL22, EFL1, INSL3, FBF1, FTO, OTUD5, MCM7, MPL, RBBP8, CCDC134, PTPN6, XPR1, NFKBIA, ADAMTS5, EXOSC6, LRP2, CLTA, SEMA7A, POC1A, DDX3X, IL4, MSX1, ELN, TP53, SERPINA1, XRCC6, HOXD3, ARF3, RPS15, CNR2, RASSF1, RNF213, SOX11, COMT, HBA1, BRCA1, DAG1, PTPRC, PREX1, GATA1, ACAN, PPARGC1B, RET, ALOX5AP, CHD2, S100A2, SASS6, DKK4, EIF2AK4, RAB3GAP2, HRH2, LEP, DSPP, OSBPL2, ZDBF2, SATB2, MYO10, ETS1, AAAS, ABCB7, OR4D6, IGF1R, POLR1D, SMPD2, GCK, SNCAIP, RBM8A, DUOX2, IL1RN, BGLAP, MC2R, TIMM50, CYP19A1, FUCA1, CRPPA, WNT7A, H4C3, DGCR8, AXIN1, CCL14, TCL1A, DNAJC3, TNFRSF10A, CHRD, RAB3GAP1, ERC1, LRG1, KDM5C, GULP1, H4C1, MTMR2, PFAS, TNFSF10, GGT1, LGALS3, RPS6KA3, DNAJC21, PAX7, SOAT1, AMBP, PDCD4, CALB1, EXOSC2, GREB1, FAN1, MCM5, LTBP4, STPG3, ADAMTS15, PREPL, SLC9A3, COL4A3, AMER1, UFL1, OGDH, MMP12, SOD2, PCNT, PRKACB, ITGB2, METTL14, CASP2, HSD11B1, PSEN1, CTDP1, F5, CRB2, CMSS1, BMP7, KAT2A, MIPEP, SMAD7, DPP10, IL33, COL10A1, MEF2C, LMX1B, PTGER2, HBB, TRIM32, CPAP, THY1, GAL, CIITA, TNFSF11, ADPRH, SEMA3A, MANF, ASXL1, BCL10, SLC39A8, GORASP1, COL5A2, TERT, ABCC9, CSF3, SAMHD1, SST, NF1, TG, AP1S1, TNFSF4, NGLY1, CDH5, GJA4, PLCB3, IL6ST, CYBA, CDK4, CDKAL1, FGF13, ADORA1, SIRT3, CYP2C9, HTRA1, CSF2, CCL11, PITRM1, PIK3C3, VTN, B3GALT4, HSD11B2, H2AC18, CTSL, PLS3, ALPP, MEN1, ATF6, STAR, ENAM, TNFAIP2, ADAMTS7, LTBP2, FSHR, CSF1, CHST11, MAML3, TGFA, CR2, CD163, TRPM6, TRIP4, LTF, RREB1, STK32B, ANAPC1, PSD3, PTPRJ, FGD4, PODXL, CLN6, S100A8, MMP13, EZH1, PLAUR, FABP2, CXCL9, NCOA7, SNAP25, KAT2B, FZD8, THBS1, P2RX7, MYH7, SP1, IFIT1, EIF2S1, GOLGA2, PAX5, FZD4, ZNF713, TPO, HDAC4, CSNK1E, SMTN, ARSB, CYP2D6, TGFBI, GMPPB, CASP3, HDAC8, CLU, SPHK1, ADAMTS8, ATF2, TBX5, GASK1A, USP18, PLA2G10, COL14A1, FRZB, NFAT5, SMYD1, UTS2, IGFBP1, FLT1, TGIF1, DNAJB11, ADAM15, KNG1, WNT16, COL9A2, CHD7, INTS7, PHEX, DLL3, TET3, RECQL4, SHOX2, IFT81, CCL18, HOXC6, MYO9A, IRX1, MFGE8, TANC1, HSD3B1, BRF1, NPTX1, SNRPA, CYB5A, CYP27A1, NLRP7, NRG1, CITED2, CARHSP1, MIA2, RPH3A, GPR26, SMG8, GPX1, DCC, HMGCR, APOO, SUCLG1, FABP3, CLDN5, YPEL1, UBE2I, EXO1, GHR, B4GAT1, MMP8, GORAB, KISS1R, MAP3K12, PROP1, ADAR, FGB, LIN28A, ESRRA, GDF5, CD79A, MRPL23, SMAD6, CGB3, PUF60, MTAP, IRAK4, TRIML2, GATA4, ACVR1, OCRL, HEY2, MAN2C1, PCBP2, TRPV4, ADAM8, GRN, FBXO7, IBSP, IFNA1, KRT8, SLC7A11, ADAMTS2, ORC5, COL11A2, GTF3C3, LMNA, HYAL1, UFD1, DKK1, TGFB2, KDM6B, GNB3, CTNNA1, ATOH1, CACNA1H, HOXB9, PPIB, COL9A1, LYRM7, MAPK3, PLAU, MSTO1, NTRK3, ACP5, AHCY, CHEK2, TNR, THRA, MTPAP, EZR, MGP, DLC1, SGCD, FUCA2, FGFR3, TCF7, TNN, CDK6, IL18R1, GYS1, SMPD3, FGG, ALB, DYNC2H1, CCDC6, TYROBP, KRT14, SGMS2, CCNF, SP7, TLR3, SREBF1, F2R, VEGFC, TRPV6, GLA, TLR9, PNPT1, HMBS, CDKN1B, MSRA, CCNA2, ADAMTS20, SELE, ANO5, PCSK9, SRC, FBN1, MMP10, AMPD1, FHL1, KCNK3, PHF5A, VKORC1, TRAF2, STS, SGCA, DNM3, IFIH1, LIPG, PRPF3, AKT1, MMP9, TBC1D24, RYR1, MORC2, HMMR, APOA1, STAT1, PDLIM1, MUS81, HNF1A, NCOA1, THBS3, GOLPH3, TLR4, SORL1, AVP, TLE3, HSPA1A, RAP1A, ARSH, ACADVL, TSC1, F2, ASAH1, TSBP1, GSR, MAP1LC3A, PRTN3, SRP54, HDAC5, COQ8A, DNMT3A, SRD5A1, EIF3H, PPARG, PKHD1, HOXD9, PTPRM, ADD1, PAEP, IL17RA, RETN, GINS1, H2AC20, RAB33A, DLX5, NPC2, DLL4, SF3B2, CYP11B2, B4GALT6, CEACAM1, H4C12, EXT1, VTCN1, ABCB1, EXOSC8, PHKA2, RNPC3, MELTF, CTSK, SLC1A5, HIRA, ITGB1, PSTPIP1, NPY, PRODH, ERN1, PTGER4, GLI1, CX3CR1, IL1B, PLEKHG5, IL6, CHGA, AVPR2, QKI, BDKRB1, MTOR, WLS, CRELD2, HOXA11, OMD, FBN2, FADD, MAP7, PLAT, KCNQ3, IFNGR1, LIPE, FGF23, PMP22, DUSP5, NOP10, GH1, SLC18A3, MDGA2, LRP6, MCOLN1, CTSA, IL12B, RPL15, ABCG1, COL4A4, HNRNPA2B1, FYRD1, FKBP1A, FASN, BMPR1A, EPRS1, TLL1, TMCO4, HNMT, PRKD1, TK1, CYCS, SUCLA2, NOS2, SART1, TNFRSF9, TF, YEATS2, MMP1, SLC16A1, VCL, TRAPPC2B, BCL2, UTRN, ABL1, PTPRG, COL1A1, MCHR1, RPS27A, NPPA, HIBCH, KLF2, OPCML, IL11, FERMT2, ID1, CDKN3, XDH, SERPINH1, SERPINF2, ORC4, ADM, JAM2, CREB1, PRKG1, BDKRB2, NEUROD1, NOTCH2, SPTAN1, KDM4C, EFNA5, FST, CRHR1, IFT88, HABP2, SLC10A2, COL6A1, NME1, LRRK2, NEK1, CBLN1, GLB1, FKRP, NAMPT, GBA1, TNKS, AFF3, CAPZB, SOD1, WDR62, CXADR, SPTLC1, MTUS2, RRM2B, S100B, SPTB, MRPL28, IL1R2, GRHL3, SEC23B, FLNB, IRF2, PER2, ITLN1, F10, DDIT4, GNE, GOLGA1, ANKRD36B, PRR12, NUTM1, ADIPOQ, ANKRD44, PIK3C2A, FABP4, ADCY9, TAGLN, PLA2G6, MAVS, CPQ, CSNK2A1, ELOF1, RAD21, MYT1L, CRH, EXOSC5, ATOX1, IL36A, CALCA, CYP1A1, RAB43, POU1F1, ITGAV, FOXJ1, MYD88, HRH1, TNF, GLS, SLC12A2, POU5F1, ADAM17, CYP3A7, CPEB2, TBX1, BSG, CRADD, TMEM100, DROSHA, MDM2, GRB10, FOXC1, ATP1A2, CRP, SCGB1A1, AHSG, NEB, ACTB, CEBPA, NME8, NGFR, ABCB11, M6PR, PDE4D, SMARCA2, P4HA1, CXCR3, CLN5, FOS, NRP1, EYA4, MFSD8, HSPA9, SH3PXD2B, ACTA1, CS, PAPLN, EMD, NCOA3, SEPSECS, GTF2E2, GDF11, RTEL1, IER3IP1, FGF10, TRPC6, EIF2AK1, HAMP, INTS3, CDK2, IDH1, PISD, DMBT1, GALNS, VCAN, AUTS2, SLC2A10, URB2, FKBP14, TAC1, ARSA, SCN1A, MCM4, PPARA, TAF6, PCDH15, RNPS1, PITPNM3, USH2A, OSTM1, IGFBP6, CYP11B1, H4C6, POLE2, STXBP1, ADRB2, GNRH1, CDKN1C, SLC2A8, NLRP1, TIMP1, ADRA2B, DDHD2, SETD7, DNAH8, NFYC, IL1A, IGFBP7, CALCRL, SUZ12, TRAPPC11, PPT1, AMN, SPMIP6, BMPR2, PTGIS, SMAD9, BNIP1, GLYAT, DDB2, HOXA10, THBS4, RUNX2, CARM1, TMEM43, CCR8, GJB2, ADAMTSL3, NFATC2, PCDH20, LCN2, PNPLA8, VDR, SMOC1, KMT5A, PFDN5, ADAMTS10, PLCB4, IARS2, FZD7, TMEM11, CACNA2D3, CCR2, ALDH1L1, GNAI1, MB, SLC25A13, MECP2, OXT, MUC1, MARCHF8, PPM1E, KLK3, ELAVL3, MAD2L1, AJAP1, PTDSS1, A2M, ACVR2B, ADORA2B, STN1, MAPK1, OFD1, S100A9, JAG1, GJA1, STAT3, WWOX, LIF, GP1BB, ACVR2A, VIL1, SNU13, SDHB, MRPS34, STING1, RAC1, BEAN1, PROCR, TFPI, VCAM1, CXCL11, TNFRSF1B, CREB5, AGER, RASA1, PYGM, LGI1, GNA15, LGMN, CASR, KDM6A, ARSG, MCUR1, ANKRD26, CUX1, PPP1R12A, TIMP3, NPY1R, CDK1, MYH11, SCAP, CCL7, PRKCB, CREBBP, CHAT, SELP, MED30, DMD, FAM234A, MARCKS, HLA-A, DBF4, MYF5, LARGE1, ESM1, GSK3B, NOX4, DDX41, PEPD, SLCO2A1, HSD17B2, PIN1, CDC16, JMY, KLHDC2, PRKCZ, PLOD1, FGA, NR4A2, EXT2, ABCG8, FAF2, TSR2, MCAM, ZHX1, IL18RAP, REN, TTPA, IFNLR1, TET1, NOG, MMACHC, UBE2O, PWWP2A, PPARD, CDC5L, JUN, ALX1, PEX1, PDHA1, PER3, PLIN1, APTX, IFNA2, AMPD3, CAND1, TRADD, UGCG, SMARCD1, DYSF, DYM, NAALADL2, IRS1, EGFR, SNRPN, INPP5K, VASP, GLYATL1, NR0B1, TACR3, NCOA2, POR, H4C16, NPAS3, CXCL10, PLBD2, WNT10B, KITLG, STAMBPL1, SSR1, STPG2, CXCR4, CBLB, RGS14, SFRP4, SULT1A3, PRKCE, MAP2, EHMT2, FIGN, SDHD, NTM, HDAC3, IL18, TEK, LMBRD1, RPS28, SAMD9, PKN2, MAPK14, COL20A1, NLRP2, CTSD, SMAD3, VPS35, MAPT, TRPS1, ABCF2, PHETA1, LAMA2, TUBB2B, CRYBB3, TNFSF12, TRAF6, ZNF621, GLI2, MANBA, KNL1, COX17, CACNA1C, CSMD3, NR5A2, TBC1D8, CACNA1D, ANKH, DSE, CYGB, EYA1, OBSL1, H4C2, INO80, G6PD, CRLF3, PTEN, VLDLR, CYP51A1, NGF, LHX4, SDHAF2, ANK1, MCM3, DNMT1, PINK1, SDR9C7, NTAN1, PTPN9, SERBP1, GPER1, ADAMTS17, ITGA4, CYP26C1, PTPN22, BMP3, CHI3L1, CNTF, MEGF8, PROM1, EXOSC7, SPTBN2, FOSL1, RBL1, SRP19, NOS1, SLC39A10, PTN, TBX15, CALM3, SLC19A1, DIS3, PDIA2, ITGB6, MEF2A, FOXL2, PAPPA, CBL, DPAGT1, NAB1, NSD1, GHRL, EIF3B, SRPRA, PTGS1, SCARB2, PROS1, SCG5, PDCD6IP, CASP8, LSG1, SAMD9L, MEFV, PDGFB, TOE1, TMED2, MAP3K20, MCM10, GC, CLEC2D, PON2, NTRK1, LIN28B, DICER1, EED, PEX2, ATP2B1, PBX1, LGR5, CEP19, DKC1, COG4, CASP9, AKT3, TM2D3, SKIC3, ASS1, FOXO1, SI, SEC24B, XPNPEP3, ZMYND10, DONSON, GALNT3, FAT1, XRCC5, SLC5A7, CLN8, FLNC, SNRNP200, CCDC85B, ACVR1B, PYY, PTGIR, PANX1, PGK1, CALCR, ATP7B, CCN1, TPM3, CDH11, COL9A3, APOA5, RGS2, RPS3, RUNX3, SYNE1, SUMF1, SMARCAL1, MACROD2, CTBS, RPS14, KCNMA1, UBXN4, CHKA, CDC6, PFDN4, TRIB2, TGFB3, CLEC16A, GYPA, GRK2, MYB, RP9, TUBA4A, TACR1, SIL1, COL4A5, ATRIP, LRP5, PTX3, SCARF2, GJB6, SOCS2, IL9, TIAM1, ESR2, IL3, SLC25A38, CHRM2, CD83, H1-3, SLC26A1, DCN, PARD3, GATA2, HSPB2, AXIN2, JAK1, TPM2, STK17A, FOXO3, DIO2, ADAMTSL2, MTHFR, GCKR, SLC24A3, TCF7L1, IFT57, CSTA, ERGIC1, AGK, MYO18B, COL4A2, PUM1, CCN2, AIF1, PMM2, ARID4A, CX3CL1, COMP, PLA2G2A, ALS2, SELENON, ANXA11, ASPH, DMGDH, APPL1, TRPV1, GNAS, PROC, CNTLN, AGTR1, FBLN5, ANGPT1, CYP21A2, PAH, SETD2, MAP3K14, PARP1, KAT5, ITPA, GSTM1, MMP7, CTNS, CTC1, CDKN1A, SYNE2, POLR1A, SNCA, TLE1, STX6, PDLIM7, IDE, ENPP1, IFNGR2, TMEM70, TMEM263, CHST2, VPS33A, ABCD1, CCL4, S100A6, PTH1R, GDF15, KIT, SFRP1, GFAP, SPG7, SMPD1, SREBF2, ATG14, FANCB, UCP2, PDGFRA, BTD, HAX1, ARID1B, SFMBT2, MEPE, TNXB, MED22, MAP3K1, COL12A1, KMT2C, HGF, NME4, RPS29, CD27, IL1RAPL2, WNT4, CETP, XRN1, EHHADH, TRPC1, P4HA3, SQSTM1, CD68, USP4, TRPV5, LEPR, MECOM, PGR, UFSP2, GNPTG, CCR3, FGFR1, YTHDC2, UTP4, DUSP6, UAP1, ADAMTSL4, SBDS, EDN3, CD34, BDNF, XYLT1, QRICH1, NTF3, CSF2RB, ADIPOR1, MYOCD, CARD9, EFEMP1, COL2A1, WDR35, SLC34A2, MR1, FBLN1, MYLK, TRB, ADAMTS9, CPT2, CGB5, GFPT1, FOXE3, UHRF1, ALCAM, CRABP2, MYLK2, HSPA5, CSN1S1, CYP27B1, SDC1, MMP28, ADAM10, PGF, PRPF4, DDX1, LHCGR, CYP7A1, MMRN1, NCOR2, ETS2, SMARCA4, RPL38, RNASEH2B, PRG4, GALC, KRT18, PKDREJ, H4C11, TRPC3, SALL1, PRKCQ, WDR20, PPBP, GAST, KMT5B, UFM1, IL21R, EXTL2, FAT4, EGF, RIPK1, PDLIM5, PAPPA2, LDLR, PIGB, LRP8, TGOLN2, IRF3, GDI1, NEFL, NPC1, TANK, ADAMTS16, IGFBP5, WNT3, IL21, RPS27, TGFB1, KCNJ8, FGFR2, CAMK2A, CPA6, CDX2, APOB, HMGB2, C3, ABCA1, RAB3D, TWIST1, IL2RA, LRBA, SMC3, GSTT1, RBM7, B2M, RPL3, OPN1LW, TREM2, GPR33, ANXA6, SMN1, DVL2, HDAC7, RPL26, TTC7B, GNA13, ADAMTS1, GSDME, PARVA, ARMC5, TMEM38B, DLG2, PDE3A, FMR1, ST3GAL4, TUBB3, ITGA5, XBP1, PDGFRB, HNRNPA1, FGR, ARRB1, TRPA1, RBBP7, CCNG1, RELA, MTREX, ACP1, EIF2AK3, SAA1, PIEZO2, DECR1, MARCO, RYR2, CTNNB1, MED11, H4C9, MYOG, TREX1, UFSP1, DKK3, ALPL, CEACAM5, IRF1, SCT, TNFAIP8, RGS5, MDK, VGLL4, ACADM, DCD, DRAP1, TLR2, CA10, PDE11A, TRPC5, TWIST2, OGA, DKK2, DTNBP1, EXOSC9, YY1, IL17RC, TRPM8, CANT1, CAMKMT, CCN4, DDIT3, MTHFSD, NUDT6, AOC3, PLCG1, EIF4B, SLC39A6, SLC2A3, SLC2A11, P2RX1, TMX3, EFEMP2, IKBKG, HSPD1, CA12, MYH2, CDKN2A, GBA2, NIP7, CD36, FERMT3, NFIC, HNF1B, HOXA13, F2RL2, ADH1B, TINF2, TMEM126B, RHO, FXN, PRSS1, ALDH18A1, MAPK10, NR3C1, WRN, KAT6A, FRS2, ERBB2, ADCY10, PCYT1A, KMT2A, NFIB, BCL11B, LIME1, VPS37A, CETN3, COL1A2, CKB, DGKQ, IL1RAPL1, BRINP3, MED15

Column: medi-102-e35312-s002.xlsx-2MalaCards-Symbol
Genes (37): IL17A, ABCB1, TRPV4, SERPINE1, CYP2C8, PLG, VDR, KDR, SERPINC1, NFATC1, MMP9, ENG, BGLAP, TNFRSF11B, BMP6, VEGFA, CYP3A4, BMP2, TGFB1, BMP7, PTH, RUNX2, FGF2, COL2A1, IL10, ESR1, F2, ANXA5, NOS3, FDPS, PECAM1, ANXA2, MTHFR, ACP5, PTH1R, LRP5, HIF1A

Column: medi-102-e35312-s002.xlsx-3DisGeNET-Gene
Genes (130): RELA, CLCN7, PIK3CB, SEMA6A, NOP10, HBB, C4A, PLG, TERT, ADAMTS7, ACR, GORASP1, LEP, TNFSF11, VEGFA, NOS3, UBAC2, EDN1, NHP2, IL23R, AKT1, ACE, COMP, F2, APOB, POMC, PARN, SREBF2, BMP4, TBC1D9, IL17D, PTH1R, DMD, BMP2, TFPI, USB1, PIK3CG, APOA5, IL9R, CYP1A2, GBA1, TGM2, SMAD7, SST, NR3C1, IL9, SH3PXD2B, BMP6, TIMP1, TNFRSF11B, STAT1, ADIPOQ, SLCO2A1, PPARG, DKC1, ARSB, TIMP2, PPP1R2C, CD14, EXT1, IGFBP3, TINF2, RETN, EXT2, PIK3CD, USP8, IL10, MTHFR, F5, ELP1, LRP5, BCL2, TBP, SERPINE1, SCARB2, PIK3CA, MMP3, IL12A, PER2, CCR1, ALDH2, HIF1A, PTPN11, IL33, HLA-DRB1, A2M, TNF, WRAP53, SYT1, MEFV, FGF2, IL21, ERAP1, COL2A1, CTC1, CDH23, NUDT6, RTEL1, VDR, MYDGF, LPA, IL27, STAT4, TRPV4, BECN1, CA2, BGLAP, HLA-B, LDLR, APOA1, PLAT, BEST1, WNK1, ABCB1, PON1, TLR4, HPGD, FABP4, MIA, KLRC4, IL22, HSD11B2, DKK1, FN1, SOAT1, FGF13, FAS, CASP3, MMP2, EGLN1
